Paper: PMC5079235
Gene lists read by software from the paper's tables and supplementary files (Rummagene). Names were converted to human gene symbols, whatever the organism studied; row order is not kept.

Column: mmc5.xlsx-HC_NOG_genes-ENSEMBL_IDs
Caption: Supplementary Table 5. High Confidence Ago–RNP RNAs and associated PITA predictions for miR–mRNA interactions. The first sheet lists the High Confidence (“HC”) genes from the NOG Ago–RNP RNAs, while the second sheet provides PITA predictions for interaction of ectodermal miRs with the HC NOG genes, including both High Probability (DDG≤−10) and moderate probability (DDG≤−5) predictions for all genes for which sufficient 3′UTR sequence is available. The PITA output includes the gene ID, the miR, the start and end locations of the seed sequence in the 3′UTR, the base pairing across the seed sequence, DG values for the duplex and open conformations at the site of the seed sequence, and the difference in DG between the duplex and open conformations (DDG). The third and fourth sheets provide the same information for the HC CABR genes and PITA predictions
Genes (364): AAGAB, ABCA1, ABCC4, ABCC8, ABRAXAS1, ACAP3, ADAMTS17, ADCY8, ADGRA2, ADGRG1, ADGRG2, ADPRS, AEBP2, AGPAT1, ALYREF, AMT, ANGPT2, ANKRD13C, ANO7, ANXA11, APOOL, ARHGAP39, ARHGEF17, ARID3A, ARMC5, ARSG, ASAP1, ATF7, ATP11A, ATP1A2, ATP5PO, ATP6V0A1, ATP8B2, B3GLCT, B4GALNT3, BBS12, BDH1, BNC1, BRIP1, C14orf93, C2orf42, C3orf38, C4orf54, CACNA1A, CACNA1B, CACNA1E, CADM1, CAMSAP2, CAPN5, CASKIN1, CASKIN2, CCDC171, CCP110, CD151, CDK16, CENPO, CEP126, CEP41, CEP43, CFAP53, CFP, CHMP7, CHRNA7, CHST8, CISD1, CKS2, CLCC1, CLCN7, CLIC4, CLN5, CNNM1, CNST, COG6, COL6A3, COQ9, CORIN, CORO7, COX7C, CPEB4, CREBRF, CROT, CRTAC1, CRYBG1, CSF3R, CTNS, CTTNBP2NL, CYLD, CYP51A1, DBT, DCHS1, DCPS, DLGAP3, DLK2, DNAH1, DNAH11, DOCK3, DOCK4, DYNC2H1, DYNC2I1, EDRF1, EFHC2, EFS, EIF2B4, ELK1, EMC3, EP400, EPB41L1, ERBB2, ERC2, ETHE1, EXOC2, EXOC3, EXOC5, FAM110C, FAM114A1, FAM161B, FAM193A, FAM53A, FBN1, FBXL13, FBXL5, FDXR, FGD3, FGR, FNTB, FOCAD, FRAS1, FZD3, GAR1, GAREM1, GATA6, GBA1, GBP2, GDPD5, GLIS2, GMEB2, GNPAT, GORASP1, GPM6A, GRAMD1A, GRID1, GRIPAP1, GRM2, GRPEL2, HERC6, HERPUD2, HEY1, HHLA2, HLTF, HSPA1A, HSPA8, HYCC2, HYDIN, IFT27, IFT81, IGBP1, IKBKG, INPP5K, INSM1, INSR, IQSEC1, IRF2BPL, ITGB7, KAT2B, KCNT1, KCTD10, KDF1, KDR, KIF14, KIF17, KIF27, KIFC3, KLHL25, LARP4, LEF1, LHX4, LOXHD1, LPCAT4, LRP12, MAGI2, MAN1B1, MAN1C1, MAN2B2, MAP3K2, MAPK8IP2, MB21D2, MBOAT1, MCRS1, MED19, MED21, MED22, MGST3, MID1, MIF4GD, MISP, MISP3, MOGS, MRPS30, MTMR14, MTX1, MUC2, MUC6, MYO10, MYO15A, NAXD, NCAN, NCAPH2, NCDN, NCOR2, NCSTN, NDUFAF7, NEDD4L, NEK7, NELFCD, NELL1, NFATC2, NIBAN2, NIPA2, NPAS3, NPL, NR3C1, NRBF2, OAF, OIT3, OLIG3, ONECUT2, ORMDL1, OSMR, OXNAD1, PAFAH1B3, PAK3, PALLD, PARP4, PBX3, PCMTD2, PCNA, PDK2, PDK3, PDXK, PEX14, PFDN5, PGLS, PGR, PIN4, PITHD1, PKD1, PKMYT1, PLBD2, PLCH1, PM20D1, POLL, POMP, PPFIBP2, PRC1, PRDM16, PRDX6, PRKCA, PRKCZ, PRPF19, PRR14, PTCH1, PTPN11, PYGB, RAB3C, RAB3GAP2, RABEP2, RAD1, RAPGEF2, RARRES1, RASSF2, RELL1, RGP1, RHPN1, RIMS2, RNF145, RNF43, RNF44, RPL36, RPS3, RPS5, RRAGC, RRP8, RSPH3, RUVBL2, RYR3, SACS, SARDH, SBF1, SCD5, SEMA4A, SEMA4G, SEPTIN12, SLC25A39, SLC26A1, SLC26A4, SLC38A4, SLC47A1, SLC4A11, SMARCE1, SMPD1, SNAP91, SOWAHC, SP5, SPAG9, SPSB4, SPTBN5, SRSF1, STAG2, STAT6, STXBP5L, SUMO1, SV2A, SYNE3, SYNJ2, TAF6, TAFAZZIN, TAMALIN, TBCEL, TENM4, TESK2, TEX15, TGFBRAP1, THAP9, TMCO4, TMED5, TMEM216, TMEM259, TMPRSS15, TOR1AIP1, TRAK1, TRAPPC1, TRPV4, TSLIG3A, TSPAN17, TSPAN31, TSPAN33, TSPAN4, TTC6, TTYH2, UBR7, UPB1, URI1, USH1G, USP31, VANGL1, VIT, VPS9D1, WDR59, XRCC4, YIPF1, ZBTB1, ZBTB39, ZC3H3, ZFYVE27, ZIC4, ZNF184, ZNF250, ZNF280D, ZNF300, ZNF367, ZNF585A, ZNF615, ZNF687, ZNF721

Column: mmc5.xlsx-HC_CABR_genes-ENSEMBL_IDs
Genes (492): AAGAB, ABCA1, ABCC4, ABCC5, ABHD2, ABRAXAS1, ACAP3, ACCS, ACTG2, ADAMTS17, ADCY3, ADCY8, ADGRG2, AEBP2, AFAP1, AGPAT1, AIFM2, AIFM3, AMT, ANKRD13C, ANO7, APOOL, ARHGAP30, ARHGAP39, ARHGEF17, ARMC9, ARMH4, ARSG, ASAP1, ASTN2, ATF7, ATG16L2, ATP11A, ATP1A2, ATP2B3, ATP2C1, ATP6V0A1, ATP6V1H, ATP8B2, ATXN1L, AUTS2, BBS9, BCAT1, BDH1, BNC1, BORCS5, BRD10, BRIP1, BRMS1L, BTBD6, C14orf93, C2orf42, C4orf54, CACNA1B, CACNA1E, CACUL1, CADM1, CALCOCO2, CAMSAP2, CAPN5, CASZ1, CBX2, CCDC112, CCDC33, CCDC43, CCP110, CD109, CD151, CDK16, CELF3, CELSR3, CEP126, CEP19, CEP41, CEP43, CFAP251, CHL1, CHMP7, CHRNA7, CHST8, CISD1, CKS2, CLCC1, CLCN7, CLIC4, CLN5, CLOCK, CLSTN3, CNKSR2, CNPPD1, CNST, CNTN4, CNTNAP2, COG6, COL4A5, COQ9, CORIN, COX4I2, CPLANE2, CROT, CSF3R, CSMD2, CSTF1, CTNS, CYLD, CYP2F1, CYP51A1, DAAM2, DBT, DCHS1, DCLK2, DCPS, DELE1, DENND2A, DIP2C, DIPK1A, DNAH11, DNAJC25, DNAL1, DNALI1, DNASE1L3, DOCK3, DOCK4, DPYSL3, DSCAM, DUSP16, DYNC2H1, DYNC2I1, EDRF1, EFHC2, EFS, EIF2B4, ELK1, EMC3, EMILIN2, EMILIN3, EML5, EP400, ERBB2, ERN1, EXOC2, EXOC3, EXOC5, EZR, FAH, FAM151B, FAM193A, FAM53A, FBN2, FBXL13, FBXL5, FBXO15, FBXO32, FBXO43, FCHO1, FCHSD2, FDFT1, FDXR, FEN1, FHDC1, FHL3, FILIP1, FKRP, FOS, FOXC1, FRAS1, FREM2, FRY, FZD3, FZD5, GALT, GAR1, GAREM1, GATA6, GBP2, GBX2, GDPD5, GGCX, GMEB2, GNPAT, GNPDA2, GPATCH2, GPM6A, GRIPAP1, GRM2, GRPEL2, HADHB, HCN3, HDAC11, HECW1, HERC6, HEY1, HHLA2, HIP1, HK1, HNF1A, HNRNPLL, HOXA1, HOXB8, HPDL, HSPA1A, HSPA8, IDH3B, IFT27, IGBP1, IKBKG, ILK, INO80E, INPP5E, INPP5K, INSM1, INSR, INTS6L, IQSEC1, IRF2BPL, ITGA5, ITPKB, IVNS1ABP, JCAD, KALRN, KAT2B, KATNAL1, KATNB1, KCMF1, KCNK6, KCNQ2, KCNQ3, KCNT1, KCNV2, KDF1, KDM6B, KIF13A, KIF14, KIF20A, KIF27, KIT, KLHL22, KSR1, LARP4, LCORL, LEF1, LHX4, LIPE, LPCAT4, LRCH1, LRP2, LRRC8B, LRSAM1, LTK, M6PR, MAD2L1, MAGI2, MAMDC4, MAN1C1, MAN2B2, MAP2, MAP2K1, MB21D2, MBD2, MBTPS2, MCRIP1, MCRS1, MCUB, MED19, MED21, MEIS1, MGST3, MID1, MIF4GD, MIMS1, MINDY4B, MISP3, MOGS, MOV10, MRPS30, MTSS2, MUC16, MUC2, MUC6, MYH4, MYO10, MYPOP, NAA30, NALCN, NAV3, NCAN, NCDN, NCOA6, NCOR2, NDC1, NDRG3, NDUFAF7, NEDD4L, NEGR1, NEK7, NEURL1, NIBAN2, NIPA2, NPAS3, NPL, NRXN2, NUDC, OAF, OIT3, OTP, OXNAD1, PAFAH1B3, PAK3, PALLD, PARP4, PBX3, PCMTD2, PDK2, PEX14, PFDN5, PGR, PHKA2, PIH1D2, PIK3CB, PIK3R2, PIN4, PIP4K2A, PITHD1, PKD1, PKDCC, PKMYT1, PLA2G7, PLCH1, PLCL2, PNPLA2, POFUT4, POLL, POPDC2, PPM1H, PRC1, PRDM16, PRICKLE1, PRKCA, PRKCB, PRKCZ, PRMT5, PROX1, PRPF19, PRR14, PRR16, PRRT3, PRTG, PSMA6, PSTPIP2, PTCH1, PTPN5, PYGB, RAB3GAP2, RAB40C, RAD1, RAI1, RAPGEF2, RARRES1, RASSF2, RBPMS2, RCC1, RECK, RELL1, RFX5, RGP1, RHPN2, RIMS2, RNF145, RNF157, RPS29, RPS3, RPS5, RRAGC, RTKN, RUVBL2, RYR3, SACS, SBF1, SCMH1, SCNN1G, SEMA3A, SEMA4A, SEMA4B, SEMA5B, SEPTIN6, SESN1, SGK3, SGSM2, SHANK3, SIK1, SLC19A1, SLC25A39, SLC26A1, SLC26A9, SLC30A4, SLC38A12, SLC39A1, SLC47A1, SLC4A1, SLC4A11, SLC7A1, SLX1A, SMARCE1, SMPD1, SMYD4, SORBS2, SPAG9, SPRYD7, SPSB4, SREBF1, SRSF1, STAT6, STON2, STXBP5L, STXBP6, SUMO1, SUV39H1, SV2A, SYBU, SYNE3, SYT10, TAF1C, TANC1, TBC1D24, TCEANC, TENM4, TESK2, TEX26, TFR2, TFRC, TGM5, THAP9, THSD7B, TIRAP, TLCD4, TMCC1, TMED5, TMEM161B, TMEM237, TMEM54, TMEM9B, TMPRSS15, TNFRSF21, TNNI2, TOM1L2, TP53I11, TRAK1, TRAPPC1, TRIM9, TRPM6, TRPV4, TSPAN17, TSPAN31, TSPAN33, TSPOAP1, UBE3A, ULK1, UPB1, UQCRC2, URI1, USH1G, USP31, USP37, UTP3, VIT, VPS9D1, WAS, WDTC1, WIPI1, WWP1, XRCC4, XYLT1, ZBED6, ZBTB1, ZBTB18, ZBTB25, ZBTB39, ZC3H3, ZC3H7A, ZFTRAF1, ZNF184, ZNF300, ZNF469, ZNF484, ZNF485, ZNF585A, ZNF615, ZNF653, ZNF687, ZNF721, ZSCAN5A, ZSWIM8
